Paper: PMC12826578
Source: Rummagene, which extracts columns of genes from supplementary tables. Genes are given as human symbols even where the study used another organism, and not in the table's order.

Column: ijmr-v15-e76582-s001.pdf-7-S31
Genes (6): RPS25, RPS27, FAU, RPS26, RPS28, RPS29

Column: ijmr-v15-e76582-s001.pdf-9-S20
Genes (6): RPS17, RPS13, RPS16, RPS19, RPS18, RPS15
